Paper: PMC10130968
Gene lists read by software from the paper's tables and supplementary files (Rummagene). Names were converted to human gene symbols, whatever the organism studied; row order is not kept.

Column: WJG-29-2134.nxml--Unnamed_0
Caption: can bind spontaneously. The binding energies for each receptor-CAM interaction are shown in Table **2**  Binding energy between carrimycin and the key targetALBESR1EGFRCASP3ARHSP90AA1IGF1MAPK1MAP2K1IL2
Genes (10): ALB, AR, CASP3, EGFR, ESR1, HSP90AA1, IGF1, IL2, MAP2K1, MAPK1
